Source: Rummagene, which extracts columns of genes from supplementary tables. Genes are given as human symbols even where the study used another organism, and not in the table's order.

Genes (527): IGF1R, PLXNB1, TGFBR1, FGFR3, FAT1, SCRIB, RAD51D, CUL4A, WNT4, BRIP1, WNT8A, FANCC, CSNK1D, ERCC8, ARRDC1, DCLRE1C, SFRP4, RET, STK11, STK3, KAT2B, MDM4, WNT10B, DEPDC5, FZD9, NOTCH1, BLM, CBL, KDM5A, PIK3R3, WNT7A, HES3, SLX1A, RNF43, INSRR, JAG2, TAOK3, MAPK1, TELO2, TSC1, AMER1, XRCC3, WDR48, RAF1, TEAD3, LGR5, SHOC2, NDP, RAD52, CRB3, CNTN1, RHEB, POLK, MLST8, RAD51, FANCG, POLR2E, RIT1, POLB, MAPK3, POLR2K, CHEK1, PEDS1, HEY1, SHC1, WNT3A, POLR2L, MTOR, MSH3, PPP4R3B, NTRK1, DTX3L, FHL1, TDG, RASGRF2, FZD7, HES1, DNER, ELOA, NPRL3, FAAP100, CDK6, FBXW7, PDGFRB, FGFR4, GTF2H4, FAT4, REV3L, MRE11, FANCE, JAK2, RASA3, WNT10A, MBD4, ERF, PPP4R1, SLX4, CTBP1, NRAS, TAOK2, WIF1, FRAT1, FEN1, DVL3, RAD54B, RFC4, PPP1CA, TIPIN, WNT9B, POLR2J2, PIN1, E2F1, RAC1, POLR2B, RAD54L, TDP1, PER1, ATM, HDAC1, RFC2, INSR, TGFBR2, RAD54L2, FZD10, CUL5, MNAT1, WNT7B, MOB1A, DLL1, ARAF, XRCC4, WWC1, POLD4, CHD8, NBN, MFAP5, CREBBP, DKK2, RAD51B, MSH4, ERCC4, SFRP2, CUL3, RPS6KB1, PEA15, POLE3, PORCN, KSR2, TCF7, SPRED3, ZNRF3, POLR2J, WNT5B, SAP30, POLR2G, RFNG, EIF4EBP1, DEPTOR, ERCC1, POLD1, LZTR1, RECQL4, PPP2R1A, RPS6, WNT16, MMS19, WNT1, SOS2, EGFL7, PALB2, TEAD4, XRCC1, ERBB2, SFRP5, RDM1, RPTOR, RFC3, SMAD2, HEYL, PIK3CA, RPA3, RAD1, LIG3, SPEN, POLM, XRCC2, ATRIP, BRCA2, MYCN, HMCN1, TIMELESS, TAOK1, DDB2, TCF7L1, LIG4, ERCC3, NRARP, POLI, MFAP2, MDM2, XPA, DLL3, MYC, RAD17, CCNH, DKK4, HUS1B, IRS2, RASA2, SMUG1, RAD50, USP1, MXD3, CDKN1A, RCE1, TLE2, PDGFRA, CDKN2B, POLD2, RPS6KA3, RECQL5, XRCC5, WNT9A, DVL2, LIMD1, MSH2, WRN, DKK3, SFRP1, PSEN2, POLR2D, SPRED2, CDKN1B, HUS1, MPG, FNTA, SEM1, XPC, POLL, NFE2L2, FLT3, PDK1, DLL4, TEAD1, MXD4, PTEN, WNT11, HES2, MLH3, CIRSR, PARP1, WTIP, RECQL, POLR2F, DLK1, LRP6, FNTB, PEBP1, APEX1, RASGRP3, CNTN6, MSH6, GSK3B, LEF1, DDB1, NUMB, CCND2, POLR2A, EME2, EGFR, CENPX, RFC5, ERBB4, CDK4, PIK3R2, PIK3R1, CDKN2A, NTHL1, FAN1, POLE4, PPP4R2, NUMBL, SMAD4, RBPJ, MAML1, LIG1, SPO11, MAML2, TSC2, TLE3, NF1, REV1, RICTOR, FZD4, UBE2V2, PIK3CB, MXI1, GTF2H3, FZD5, LLGL1, MUTYH, LLGL2, PARP3, PPP4C, MAPKAP1, IRS1, BRCA1, ELOB, FRAT2, PTPN11, LATS1, NTRK3, POLR2H, AXIN1, CHD4, RAD23B, APH1B, UBE2T, MAP2K1, DVL1, HRAS, FANCL, FGFR1, NOTCH3, ABL1, RPA1, MGA, SNW1, FZD3, PSENEN, RASGRP4, ACVR1B, CTNNB1, NOTCH2, NTRK2, LGR4, POLE2, LRP5, E2F3, NOTCH4, CCND1, FZD2, RASGRP1, RASGRP2, CENPS, SOST, KEAP1, HDAC2, NCSTN, FANCI, HES4, PER2, HLTF, FGFR2, CDK7, MLXIPL, EP300, NEIL2, HIPK2, GTF2H1, FAT3, RAD9B, DCHS1, FAAP24, APC, POLE, EME1, POLD3, NEIL3, CBLC, KIT, THBS2, FANCA, SMAD3, DMC1, ACVR2A, MRAS, WWTR1, CRB1, NEIL1, TLE4, PCNA, CCN3, RSPO1, AKT1, SOS1, HEY2, ERRFI1, CBLB, DKK1, ALK, DTX2, RMI2, ERBB3, MUS81, MAP2K2, MLX, FANCF, AKT1S1, GTF2H5, MAML3, CUL1, CRB2, GEN1, PPP4R3A, PARP4, NHEJ1, RASA1, MSH5, RFC1, PARP2, JAG1, TOP3B, KRAS, DTX1, ELOA2, ELOC, CCND3, YAP1, WNT5A, HES5, GRB2, FZD1, MAX, CHEK2, PTPN14, RAPGEF1, SAV1, ERCC6, XRCC6, ROS1, RAPGEF2, PSEN1, NCOR1, WNT6, LATS2, WNT8B, MLH1, NCOR2, MOB1B, DAB2IP, RB1, RAD23A, SHC4, DCHS2, NF2, RASGRF1, ADAM17, OGG1, STK4, APTX, INPP4B, FANCD2, RAD51C, ITCH, RAD9A, ATR, POLR2I, CCNE1, CTBP2, TCF7L2, UBE2N, RASAL2, FANCM, MNT, DTX4, NPRL2, WNT2, TP53, ERCC2, MET, RAD18, FAT2, APH1A, AKT2, MYCL, MFNG, PMS1, SHC3, CSNK1E, AJUBA, HFM1, PNKP, CCNO, PER3, RMI1, BIVM-ERCC5, APLF, AKT3, RPA2, FZD6, MLXIP, POLN, SPRED1, UBE2V1, TEAD2, UBE2B, ICMT, ADAM10, DNTT, DTX3, POLR2C, AXIN2, CDKN2C, BRAF, SKP1, ARHGAP35, MXD1, CDK2, AEN, POLH, TOP3A, SHC2, RASAL1, RASAL3, UNG, RBPJL, TLE1, PMS2, LFNG, PRKDC, HMGB1, EXO1, FZD8, RBX1, KSR1, PPP4R4
Column: DataSheet_1.xlsx-Supplementay_Table_2-Gene
Caption: We collected four publicly available datasets treated with immunotherapy ( **Supplementary Table 1**)  Click here for additional data file

Paper: PMC8100434
